Gene lists read by software from the paper's tables and supplementary files (Rummagene). Names were converted to human gene symbols, whatever the organism studied; row order is not kept.

Genes (11): F5 F7 F8 F2 F9 F11 ATP5PF F3 F10 MAMLD1 F12
Column: SCIENTIFICA2021-2902335.nxml--Formulation_code
Caption: and mechanical properties of the formulated paracetamol batches is shown in Tables 3 and **4**  Physical and mechanical properties of paracetamol batches produced using different concentrations of the okra pectin as disintegrantF1F2F3F4F5F6F7F8F9F10F11F12F13F14F15F16F17F18

Paper: PMC8238590
